Paper: PMC10906220
Gene lists read by software from the paper's tables and supplementary files (Rummagene). Names were converted to human gene symbols, whatever the organism studied; row order is not kept.

Column: jciinsight-9-170428-s153.xlsx-Sup_Fig_1D-Unnamed_0; jciinsight-9-170428-s153.xlsx-Sup_Fig_3A-Unnamed_0
Genes (5): CCL2, IL2, IL10, IL4, IL13
